Gene lists read by software from the paper's tables and supplementary files (Rummagene). Names were converted to human gene symbols, whatever the organism studied; row order is not kept.

Genes (7): HRH4, IL13, IL17A, IL22, JAK1, PDE4A, TSLP
Column: abd-94-02-s1-0067.nxml--Target
Caption: ongoing studies (phases 2-3) with novel immunobiologicals and small molecules for AD treatment. See **Chart 1**  Novel immunobiologicals and small molecules for atopic dermatitisIL-13IL-31RaPDE4IL-22IL-17JAK1/2JAK1H4RTSLPNKR1

Paper: PMC6544038
